Gene lists read by software from the paper's tables and supplementary files (Rummagene). Names were converted to human gene symbols, whatever the organism studied; row order is not kept.

Genes (26): ATP5PO, CAT, COX4I1, COX5B, ESRRA, FIS1, FOXO1, FOXO3, GAPDH, GPX1, HMOX1, MFN1, MFN2, NDUFB5, NQO1, NRF1, POLG, PPARA, PRDX3, PRDX5, PRDX6, SIRT1, SOD1, SOD2, TFAM, TXN2
Column: 40360_2020_Article_471.nxml--Target_gene
Caption: in RNAse-free water. The concentration of each sample was then determined using the NanoDrop **1**  Primer sequences used in this studyATP5OCOX4I1COX5BNDUFB5FIS1MFN1MFN2TFAMPOLGSOD1SOD2CATGPX1TXN2PRDX3PRDX5PRDX6HMOX1NQO1PGC1aPGC1bESRRAFOXO1FOXO3NRF1NRF2PPARASIRT1GAPDH

Paper: PMC7819191
